Paper: PMC7674338
Gene lists read by software from the paper's tables and supplementary files (Rummagene). Names were converted to human gene symbols, whatever the organism studied; row order is not kept.

Column: 11033_2020_Article_5910.nxml--Citokine
Caption: the STATs, which, by binding to DNA, regulate the transcription processes of many genes [9**1**]  Positive/Negative effect of citokines on bone cells, processes and bone remodelingIL-1IL-3IL-4IL-6 ●IL-7 ●IL-12IL-15IL-17IL-23IL-27
Genes (6): IL3, IL17A, IL4, IL27, IL1B, IL15
